Paper: PMC6395781
Source: Rummagene, which extracts columns of genes from supplementary tables. Genes are given as human symbols even where the study used another organism, and not in the table's order.

Column: pjab-95-039.nxml--Gene_name
Caption: To date, eighteen genes have been identified as causative factors in these diseases (Table **1**)  Summary of genes responsible for α-dystroglycanopathies and their functionsPrimaryDAG1SecondaryPOMT1POMT2POMGNT1FKTNFKRPLARGEPOMGNT2B3GALNT2B4GAT1POMKTMEM5(RXYLT1)TertiaryGMPPBDPM1DPM2DPM3DOLKISPD
Genes (17): FKRP DPM2 B4GAT1 POMGNT1 B3GALNT2 FKTN CRPPA DPM3 POMT2 LARGE1 POMK DPM1 POMGNT2 POMT1 GMPPB DOLK DAG1
